Source: Rummagene, which extracts columns of genes from supplementary tables. Genes are given as human symbols even where the study used another organism, and not in the table's order.

Genes (53): ACTN1, AHCY, ALDOA, ANXA1, ARPC3, CALR, CAND1, CAP1, CBX3, CDC42, CFB, CLIC1, EEF1D, ERP29, ETFA, FLNA, FLNB, FSCN1, GNS, GSTP1, HINT1, HMGB1, HNRNPL, ISYNA1, KRT81, KTN1, LMNB1, NASP, NPM1, NUTF2, OLA1, P4HB, PDIA3, PDIA4, PDIA6, PGAM1, PPIA, PPIB, PRDX5, PRPF19, RALY, SEPTIN7, SF3A3, SPAG1, SYK, SYNC, TKT, TLN1, UBA1, VDAC1, VDAC2, XRCC5, XRCC6
Column: 13075_2021_2698_MOESM5_ESM.docx-0-Table_S3_Proteins_unique_to_CIT_ECV304_immunoprecipitates
Caption: Following the optimization of ECV**3**  Additional file 5: Table S3. Proteins unique to CIT-ECV304 immunoprecipitates

Paper: PMC8756661
